Source: Rummagene, which extracts columns of genes from supplementary tables. Genes are given as human symbols even where the study used another organism, and not in the table's order.

Genes (67): FCAR, ELANE, TECPR2, FPR1, CLEC6A, BST1, RIPK1, S100A12, ENTPD4, CSF3, CXCR1, KCNJ15, SIGLEC5, PIK3CA, CPPED1, TLR7, CEACAM3, SIGLEC14, SLC22A4, MPO, SELPLG, FCGR3B, CREB5, TLR8, IL17A, AKT1, TLR4, FPR2, TNF, F3, ALPL, MAPK1, PADI4, IRAK4, CD93, CYP4F3, DYSF, MTOR, IL6, CRISPLD2, HMGB1, SELP, ITGB2, IL1B, MMP9, TNFRSF10C, ATG7, PTAFR, PDE4B, LILRB2, ITGAM, CSF3R, RIPK3, MAPK3, AKT2, HPSE, MME, CXCL8, TLR2, SLC25A37, CYBB, KCNN3, DNASE1, G0S2, CXCR2, MGAM, CTSG
Column: Table1.DOCX-0-HGNC_symbol
Caption: Click here for additional data file

Genes (66): AKT1, CTSG, S100A12, TLR4, DYSF, CLEC6A, IRAK4, KCNJ15, SLC22A4, ITGAM, ENTPD4, PADI4, CD93, TLR7, FPR2, PTAFR, CXCL8, SLC25A37, AKT2, ELANE, MPO, PDE4B, TECPR2, MME, F3, TLR2, MMP9, ITGB2, LILRB2, MAPK1, CEACAM3, MAPK3, SIGLEC14, CREB5, HPSE, TLR8, TNFRSF10C, RIPK1, IL1B, MTOR, RIPK3, TNF, CYBB, ATG7, CSF3R, CPPED1, CXCR2, FCAR, IL17A, FCGR3B, SELP, ALPL, HMGB1, IL6, CRISPLD2, SELPLG, PIK3CA, FPR1, BST1, H2BC4, CYP4F3, G0S2, KCNN3, CXCR1, MGAM, CSF3
Column: Table1.DOCX-0-Ensembl
Caption: Click here for additional data file

Paper: PMC9745193
